Paper: PMC8927907 (part 5 of 7)
Gene lists read by software from the paper's tables and supplementary files (Rummagene). Names were converted to human gene symbols, whatever the organism studied; row order is not kept.

Column: mmc10.xlsx-7_black_Cluster_Genes-hgnc_symbol
Caption: Table S9. Down_Neg WGCNA Clusters Functional Annotation, related to Figure 4A
Genes (539): ABHD13, ABHD17B, ACBD3, ACP3, ACTR2, ACVR1B, ADO, AEBP2, AFTPH, AGGF1, AGPAT5, AKIRIN1, AKIRIN2, AMPD3, ANAPC13, ANKRA2, ANKRD13C, ANKRD42, ANP32E, ANXA7, AP1AR, AP3B1, AP3S2, API5, APP, ARCN1, ARF3, ARHGAP12, ARHGAP24, ARL1, ARL5A, ARL8B, ARPP19, ARSB, ASB7, ASB8, ATAD1, ATE1, ATF6, ATG13, ATG14, ATMIN, ATOSA, ATP6V0A2, ATP6V1E1, AZI2, AZIN1, BAG3, BCL2L11, BHLHE41, BLCAP, BLOC1S6, BLTP3B, BPNT2, BRAP, BRD7, BTBD1, BTG3, C10orf88, C1GALT1, C21orf91, C2orf15, C2orf69, C9orf72, CASP3, CBFB, CCDC122, CCDC28A, CCNI, CCNK, CCNY, CD83, CDC14A, CDC14B, CDC27, CDC50A, CDK8, CDKN2AIP, CEBPG, CEBPZOS, CEP76, CEP85L, CFAP263, CFAP97, CHEK1, CHMP3, CHST10, CIART, CIRBP, CIRSR, CMAS, CMPK2, CNOT7, COPZ1, COQ7, COX11, CPT2, CRCP, CSDE1, CSNK1A1, CTSK, CTSL, CUL2, CUL3, CYLD, DBR1, DCAF16, DCUN1D2, DDIT3, DDX1, DDX20, DDX24, DDX6, DEGS1, DENND6A, DGKE, DHX29, DHX35, DHX40, DNAJB5, DNAJC3, DNAJC7, DNAL1, DORIP1, DPP8, DYNLT3, E2F6, EAF1, EDA, EID1, EIF1AD, EIF1B, EIF2AK2, EIF2AK4, EIF4B, EIF4E, EIF4E3, EIF5A2, EPC2, EPM2A, ERLEC1, ERP44, EXOSC6, FAM177A1, FAM199X, FAM53C, FAM76A, FBXL3, FBXO21, FBXO32, FBXO33, FBXO36, FBXO45, FBXO7, FBXW11, FEM1B, FGFR1OP2, FHIP2A, FKBP5, FOXJ3, FRS2, FUBP3, FYTTD1, GGNBP2, GLB1L, GMPS, GNA13, GNE, GOLGA5, GPBP1, GRPEL2, GTF2H3, GTF2IRD2, GTF2IRD2B, GTF3C4, GTPBP10, GYG1, HAPSTR1, HAUS6, HBS1L, HDAC3, HDAC8, HDIP1, HERPUD2, HLF, HNRNPA1L2, HNRNPH2, HNRNPLL, HNRNPUL2, HPRT1, HS2ST1, HSD17B12, HSP90B1, HSPA4, HSPA5, IER3IP1, IFT74, IK, IL13RA1, IL13RA2, IMPA1, IMPACT, ING3, IPPK, IRS2, IST1, ITCH, ITM2B, JADE1, KANSL2, KAT7, KBTBD8, KCNK1, KCTD10, KCTD20, KCTD3, KDM3A, KIAA1586, KICS2, KIF2A, KIF3B, KLHL15, LARP1B, LETMD1, LIN54, LPCAT3, LRFN5, LRRC1, LSM14A, LZTFL1, MAGT1, MAN1A2, MAP4K3, MAPK1IP1L, MAPRE1, MASTL, MBNL1, MBTPS2, MCPH1, MEAF6, MED4, MED6, MFSD6, MID2, MIER1, MMGT1, MORF4L1, MORF4L2, MPPE1, MRFAP1, MTMR10, MTMR2, MTMR6, MTPAP, MTPN, MYLIP, N4BP2, N4BP2L1, NAA30, NAF1, NANP, NAV3, NCK1, NCKAP1, NDUFA5, NKAP, NR1D2, NSRP1, NUCKS1, NUDT19, NUDT21, NUS1, OARD1, OAT, OCIAD1, OPA1, OPTN, OSCP1, OSGIN2, OTUD7B, PAIP2, PALB2, PAQR3, PARN, PARP6, PARP8, PCDHB14, PCDHB16, PDE12, PDIK1L, PDK1, PDZD8, PELI1, PELO, PERP, PEX19, PGGT1B, PGRMC1, PHACTR2, PIGA, PIP4K2C, PITHD1, PITPNA, PKP2, PLEKHA3, PLEKHF2, PNPLA8, POLR1F, POLR2B, POLR2M, PPIG, PPM1A, PPM1B, PPP2CA, PPP2CB, PPP2R5C, PPP3CA, PPP3R1, PRDM4, PRDM5, PRNP, PRSS23, PTGR3, PTPN11, PTPRA, PURB, QRSL1, QTMAN, RAB11A, RAB11FIP2, RAB12, RAB14, RAB21, RAB22A, RAB27A, RAB2A, RAB5A, RAD1, RANBP9, RASGEF1B, RBM11, RBM27, RBM4, RBM43, RDH14, RFFL, RFWD3, RFXAP, RHOBTB1, RHOQ, RIOK2, RIPK1, RMND5A, RNF103, RNF11, RNF185, RNF6, RNMT, RORA, RORC, RPP14, RPS6KA3, RRAGC, RRM1, RRN3, RTCB, RWDD2A, SAR1A, SAR1B, SARAF, SC5D, SCAF4, SDE2, SEC11C, SEC22C, SEC63, SERINC1, SERPINE2, SESTD1, SETD3, SFMBT1, SFT2D2, SGCE, SGK3, SGMS2, SH3BGRL2, SIAH1, SLBP, SLC25A32, SLC25A36, SLC25A38, SLC25A46, SLC30A1, SLC30A9, SLC39A7, SLC4A1AP, SLC6A6, SLTM, SLU7, SMAP1, SMC3, SMN1, SMPDL3A, SMU1, SNAP29, SNW1, SNX18, SNX2, SNX30, SOCS5, SOCS6, SPRTN, SPRYD7, SREK1IP1, SRRD, SS18, ST13, ST7, STAT3, STEEP1, STIL, STX12, STX3, TAB2, TADA1, TAF15, TAF7, TAF9B, TATDN2, TATDN3, TBC1D20, TBL1XR1, TCAF2, TCEA1, TFDP2, TFRC, TGOLN2, THAP5, THUMPD3, TIGD1, TIPIN, TLK1, TLK2, TMED10, TMED6, TMED7, TMEM117, TMEM167A, TMEM167B, TMEM185A, TMEM192, TMEM209, TMOD1, TOR1AIP1, TOX, TOX4, TP53INP2, TRAFD1, TRUB1, TSNAX, TTC13, TTC39C, TXNL4B, UBC, UBE2K, UBE2Q1, UBL3, UBQLN1, UBR7, UNC119B, URI1, USP1, USP12, USP13, USP38, USP39, USP42, UTP23, VAMP3, VCF1, VPS33B, VPS39, WAC, WASF3, WASL, WBP11, WBP4, WDFY1, WDR20, WDR26, WDR33, WDR82, XPO4, XPR1, YRDC, YTHDC1, YY1, YY1AP1, ZBED3, ZBTB10, ZBTB24, ZC3H12C, ZC3H14, ZC3H7A, ZDHHC20, ZFP37, ZFR, ZIK1, ZKSCAN2, ZNF134, ZNF140, ZNF18, ZNF226, ZNF263, ZNF287, ZNF3, ZNF317, ZNF346, ZNF350, ZNF367, ZNF398, ZNF416, ZNF483, ZNF551, ZNF554, ZNF559, ZNF57, ZNF584, ZNF652, ZNF664, ZNF675, ZNF689, ZNF711, ZNF77, ZNF792, ZNF805, ZRANB1, ZSCAN12, ZXDB

Column: mmc10.xlsx-4_yellow_Cluster_Genes-ensembl_gene_id
Caption: Table S9. Down_Neg WGCNA Clusters Functional Annotation, related to Figure 4A
Genes (652): AAGAB, ABCE1, ABI1, ACOT9, ACP1, AGTPBP1, AIMP1, AK3, AKAP8, ALG14, ALG5, ANKRD28, ANP32B, APTX, ARFGAP3, ARIH2, ARL4A, ARL4C, ARL6IP1, ARMC1, ARPC2, ASNSD1, ASPH, ATF4, ATF7IP2, ATG12, ATG3, ATG5, ATP1B1, ATP1B3, ATP6V1G1, ATXN10, B4GALT4, BAG5, BCAP29, BCAS2, BCLAF1, BECN1, BIRC2, BLOC1S2, BNIP1, BRIX1, BUB3, BUD31, BZW1, BZW2, C11orf58, C17orf58, C3orf38, C4orf46, C5orf15, C5orf22, C6orf120, C8orf33, CAB39L, CBX3, CCAR1, CCDC25, CCDC43, CCDC47, CCDC50, CCDC59, CCNB1IP1, CCNC, CCNH, CD47, CD58, CDC123, CDC23, CDC42, CDC42SE2, CDC50B, CDV3, CDYL, CETN2, CFL2, CHIC2, CHMP1B, CHMP2B, CHPT1, CIAPIN1, CLDN12, CLIP1, CLP1, CLPX, CMPK1, CMTM6, CNBP, CNOT11, CNOT2, CNOT8, COA1, COIL, COMMD2, COPS2, COPS3, COPS8, COQ10B, COQ3, COX14, COX16, COX6C, COXFA4, CPEB2, CPSF6, CREG1, CRYL1, CRYZL1, CSNK2A1, CSNK2A2, CTDSPL2, CUL1, CUTC, CWC15, CXorf38, CYB5R4, CYRIB, DAP3, DAZAP2, DBF4, DCAF4, DCLRE1B, DCLRE1C, DCTD, DCUN1D1, DDX18, DDX21, DDX46, DEK, DENND1B, DERL2, DESI1, DESI2, DHX8, DHX9, DIS3, DKC1, DLD, DNAJA2, DNAJB11, DNAJC2, DNAJC8, DNAJC9, DNTTIP2, DPM1, DRG1, DSN1, DSTN, DTD1, DUSP11, DUSP12, DYRK2, E2F3, E2F5, EAPP, EI24, EIF1, EIF2A, EIF2B1, EIF2S1, EIF3B, EIF3D, EIF3F, EIF3L, EIF4G2, EIF5, ELK3, ELL2, EMC3, EMC7, ENSA, ENY2, EOGT, EPC1, EPCAM, ERH, ETAA1, ETF1, EWSR1, EXOSC8, EXOSC9, FAF1, FAF2, FAM107B, FAM133B, FAM204A, FASTKD5, FBXL5, FBXO3, FBXO9, FECH, FIP1L1, FNTA, FOSL1, FOXP1, FRG1, FUBP1, GABARAPL1, GABPA, GABPB1, GADD45A, GALNT1, GCNT2, GDE1, GFM1, GHITM, GINM1, GLA, GLO1, GLUD1, GMEB1, GMFB, GNAI3, GNG11, GNG12, GNL2, GNPNAT1, GOLGA7, GOLPH3, GOLT1B, GPCPD1, GRPEL1, GTF2B, GTF2H1, GTPBP4, HACL1, HAT1, HCCS, HEBP2, HECA, HIGD1A, HINT3, HMGB1, HMGB2, HMGN4, HMOX1, HNRNPA1, HNRNPC, HNRNPD, HNRNPDL, HNRNPK, HNRNPL, HNRNPM, HNRNPR, HSBP1L1, HSP90AB1, HSPA14, HSPA9, IDH3B, IDI1, IFNGR1, IFT52, IFT54, IL6ST, ILF2, ISCA1, JAK1, KCMF1, KDM2B, KDSR, KHDRBS1, KIAA1143, KIAA1191, KLF10, KLHDC2, KNSTRN, KPNA2, KPNA3, KPNA4, KRR1, LAMP2, LANCL1, LAPTM4A, LDHB, LEPROT, LLPH, LPGAT1, LRIG3, LRP8, LRRC40, LRRC59, LRRFIP2, LSM1, LSM12, LSM3, LSM5, LSM8, LTV1, LYN, LYPLA1, MAD2L1BP, MALT1, MAP1LC3B, MAPK6, MAPK8, MAPKAPK5, MARK3, MBD2, MBIP, MCFD2, MCM6, MCM9, MDM2, MED30, MED8, METAP2, METTL9, MFF, MFHAS1, MGP, MIS18A, MKRN1, MMADHC, MOB1A, MOB4, MPC1, MRFAP1L1, MRPL22, MRPL47, MRPS16, MRPS23, MRPS9, MSANTD3, MTDH, MTERF1, MTHFD1L, MTRF1L, MYCBP, MYL12B, MYNN, NAA50, NAE1, NASP, NAT1, NCOA4, NDFIP2, NDUFB9, NDUFS5, NEK3, NIP7, NOA1, NOL10, NOP14, NR4A2, NRAS, NRBF2, NRBP1, NRIP1, NSUN2, NT5C2, NT5C3A, NUCLEOLIN, NUDCD2, NUFIP1, NUP54, NUP93, NXT2, OGFOD1, OGFRL1, OLA1, OSER1, OTUD1, OXA1L, PA2G4, PAIP1, PARL, PCBP2, PCGF6, PEA15, PELI2, PEX2, PFDN1, PHF5A, PIGH, PIK3CB, PITPNB, PITPNC1, PLAA, PLEKHA1, PMPCB, POC5, POLE3, POLR2D, POLR3C, POLR3F, POMP, PPHLN1, PPP1CB, PPP1CC, PPP1R15A, PPP1R15B, PPP1R2, PPP1R8, PPP4R1, PPP6C, PPP6R3, PPTC7, PRDX1, PRDX6, PRKAR2A, PRKRA, PRPF40A, PSMB1, PSMB7, PSMC1, PSMC2, PSMD11, PSMD12, PSMD2, PSMD6, PSMD7, PSME3, PSME4, PSPC1, PTBP2, PTBP3, PTDSS1, PTP4A2, PTPMT1, PTPN9, PUS7, PWP1, RAB18, RAB1A, RAB9A, RAC1, RAD18, RAD23B, RAE1, RAP1A, RAP1B, RAP2C, RARS2, RBBP6, RBBP7, RBM17, RBM22, RBM3, RBMX, RCHY1, RCN2, REEP5, RFC4, RFK, RGS2, RHEB, RHNO1, RIOK3, RIPK2, RIT1, RNASEH1, RNF13, RNF138, RNF139, RNF141, RNF4, RP2, RPGR, RPIA, RPL7L1, RPP38, RSAD2, RTF1, RUFY2, RWDD4, SAP18, SBDS, SCAF8, SENP1, SENP2, SET, SETD6, SETD7, SF3A3, SF3B1, SF3B6, SFPQ, SGPP1, SH3GLB1, SKIC8, SKP1, SLAIN2, SLC15A4, SLC25A16, SLC25A3, SLC31A1, SLC35D2, SLC35G1, SLC7A11, SLK, SMAD1, SMAGP, SMARCD1, SMARCE1, SMIM15, SNAPC5, SNRK, SNRNP40, SNRPA1, SNRPB2, SNX11, SNX4, SNX9, SPCS3, SPG21, SPPL2A, SPRY2, SRP19, SRP72, SRSF2, SRSF8, SS18L2, SSRP1, STARD3NL, STK17B, STK26, STRAP, STXBP6, STYX, SUB1, SUMO1, SUPT16H, SUPT4H1, SUPV3L1, SYF2, SYNCRIP, SYPL1, TAF11, TAF1B, TAF4B, TANK, TAX1BP1, TBC1D15, TBK1, TCERG1, TDG, TDP1, TFAM, TFB2M, TFPI, TGS1, THEM4, THOC7, TIPARP, TIPRL, TLE4, TM4SF1, TM4SF18, TM9SF3, TMBIM6, TMED2, TMED5, TMEM106B, TMEM128, TMEM14B, TMEM242, TMEM50A, TMEM62, TMEM70, TMEM87A, TMEM9B, TOMM20, TOPBP1, TOR1A, TOR3A, TPM3, TRAM1, TRAPPC2B, TRAPPC3, TRIM24, TRIP4, TSEN15, TSG101, TSLIG1, TSN, TSPAN3, TTC1, TTF1, TUBA1C, TWF1, TXNDC12, TXNRD1, U2SURP, UBA2, UBAP1, UBE2B, UBE2D1, UBE2D2, UBE2D3, UBE2E3, UBE2G1, UBE2J1, UBE2L3, UBE2R2, UBLCP1, UCHL3, UCK2, UFM1, UPP1, UQCRFS1, USP14, USP15, USP6NL, USP7, UTP15, UTP3, VAPA, VBP1, VCP, VCPKMT, VEZF1, VHL, VMA12, VPS26A, VRK1, VTI1A, WDR43, WTAP, XPA, XRCC5, XRCC6, XRN2, XTBD1, YAF2, YEATS4, YES1, YME1L1, YOD1, YPEL5, YTHDF2, YWHAQ, YWHAZ, ZCCHC10, ZFAND5, ZFP91, ZNF138, ZNF195, ZNF207, ZNF26, ZNF267, ZNF277, ZNF326, ZNF595, ZNF622, ZNF639, ZNF669, ZNF680, ZNF799, ZNF800, ZNF823, ZNF92, ZPR1

Column: mmc10.xlsx-4_yellow_Cluster_Genes-hgnc_symbol
Caption: Table S9. Down_Neg WGCNA Clusters Functional Annotation, related to Figure 4A
Genes (653): AAGAB, ABCE1, ABI1, ACOT9, ACP1, AGTPBP1, AIMP1, AK3, AKAP8, ALG14, ALG5, ANKRD28, ANP32B, APTX, ARFGAP3, ARIH2, ARL4A, ARL4C, ARL6IP1, ARMC1, ARPC2, ASNSD1, ASPH, ATF4, ATF7IP2, ATG12, ATG3, ATG5, ATP1B1, ATP1B3, ATP6V1G1, ATXN10, B4GALT4, BAG5, BCAP29, BCAS2, BCLAF1, BECN1, BIRC2, BLOC1S2, BNIP1, BRIX1, BUB3, BUD31, BZW1, BZW2, C11orf58, C17orf58, C3orf38, C4orf46, C5orf15, C5orf22, C6orf120, C8orf33, CAB39L, CBX3, CCAR1, CCDC25, CCDC43, CCDC47, CCDC50, CCDC59, CCNB1IP1, CCNC, CCNH, CD47, CD58, CDC123, CDC23, CDC42, CDC42SE2, CDC50B, CDV3, CDYL, CETN2, CFL2, CHIC2, CHMP1B, CHMP2B, CHPT1, CIAPIN1, CLDN12, CLIP1, CLP1, CLPX, CMPK1, CMTM6, CNBP, CNOT11, CNOT2, CNOT8, COA1, COIL, COMMD2, COPS2, COPS3, COPS8, COQ10B, COQ3, COX14, COX16, COX6C, COXFA4, CPEB2, CPSF6, CREG1, CRYL1, CRYZL1, CSNK2A1, CSNK2A2, CTDSPL2, CUL1, CUTC, CWC15, CXorf38, CYB5R4, CYRIB, DAP3, DAZAP2, DBF4, DCAF4, DCLRE1B, DCLRE1C, DCTD, DCUN1D1, DDX18, DDX21, DDX46, DEK, DENND1B, DERL2, DESI1, DESI2, DHX8, DHX9, DIS3, DKC1, DLD, DNAJA2, DNAJB11, DNAJC2, DNAJC8, DNAJC9, DNTTIP2, DPM1, DRG1, DSN1, DSTN, DTD1, DUSP11, DUSP12, DYRK2, E2F3, E2F5, EAPP, EI24, EIF1, EIF2A, EIF2B1, EIF2S1, EIF3B, EIF3D, EIF3F, EIF3L, EIF4G2, EIF5, ELK3, ELL2, EMC3, EMC7, ENSA, ENY2, EOGT, EPC1, EPCAM, ERH, ETAA1, ETF1, EWSR1, EXOSC8, EXOSC9, FAF1, FAF2, FAM107B, FAM133B, FAM204A, FASTKD5, FBXL5, FBXO3, FBXO9, FECH, FIP1L1, FNTA, FOSL1, FOXP1, FRG1, FUBP1, GABARAPL1, GABPA, GABPB1, GADD45A, GALNT1, GCNT2, GDE1, GFM1, GHITM, GINM1, GLA, GLO1, GLUD1, GMEB1, GMFB, GNAI3, GNG11, GNG12, GNL2, GNPNAT1, GOLGA7, GOLPH3, GOLT1B, GPCPD1, GRPEL1, GTF2B, GTF2H1, GTPBP4, HACL1, HAT1, HCCS, HEBP2, HECA, HIGD1A, HINT3, HMGB1, HMGB2, HMGN4, HMOX1, HNRNPA1, HNRNPC, HNRNPD, HNRNPDL, HNRNPK, HNRNPL, HNRNPM, HNRNPR, HSBP1L1, HSP90AB1, HSPA14, HSPA9, IDH3B, IDI1, IFNGR1, IFT52, IFT54, IL6ST, ILF2, ISCA1, JAK1, KCMF1, KDM2B, KDSR, KHDRBS1, KIAA1143, KIAA1191, KLF10, KLHDC2, KNSTRN, KPNA2, KPNA3, KPNA4, KRR1, LAMP2, LANCL1, LAPTM4A, LDHB, LEPROT, LLPH, LPGAT1, LRIG3, LRP8, LRRC40, LRRC59, LRRFIP2, LSM1, LSM12, LSM3, LSM5, LSM8, LTV1, LYN, LYPLA1, MAD2L1BP, MALT1, MAP1LC3B, MAPK6, MAPK8, MAPKAPK5, MARK3, MBD2, MBIP, MCFD2, MCM6, MCM9, MDM2, MED30, MED8, METAP2, METTL9, MFF, MFHAS1, MGP, MIS18A, MKRN1, MMADHC, MOB1A, MOB4, MPC1, MRFAP1L1, MRPL22, MRPL47, MRPS16, MRPS23, MRPS9, MSANTD3, MTDH, MTERF1, MTHFD1L, MTRF1L, MYCBP, MYL12B, MYNN, NAA50, NAE1, NASP, NAT1, NCOA4, NDFIP2, NDUFB9, NDUFS5, NEK3, NIP7, NOA1, NOL10, NOP14, NR4A2, NRAS, NRBF2, NRBP1, NRIP1, NSUN2, NT5C2, NT5C3A, NUCLEOLIN, NUDCD2, NUFIP1, NUP54, NUP93, NXT2, OGFOD1, OGFRL1, OLA1, OSER1, OTUD1, OXA1L, PA2G4, PAIP1, PARL, PCBP2, PCGF6, PEA15, PELI2, PEX2, PFDN1, PHF5A, PIGH, PIK3CB, PITPNB, PITPNC1, PLAA, PLEKHA1, PMPCB, POC5, POLE3, POLR2D, POLR3C, POLR3F, POMP, PPHLN1, PPP1CB, PPP1CC, PPP1R15A, PPP1R15B, PPP1R2, PPP1R8, PPP4R1, PPP6C, PPP6R3, PPTC7, PRDX1, PRDX6, PRKAR2A, PRKRA, PRPF40A, PSMB1, PSMB7, PSMC1, PSMC2, PSMD11, PSMD12, PSMD2, PSMD6, PSMD7, PSME3, PSME4, PSPC1, PTBP2, PTBP3, PTDSS1, PTP4A2, PTPMT1, PTPN9, PUS7, PWP1, RAB18, RAB1A, RAB9A, RAC1, RAD18, RAD23B, RAE1, RAP1A, RAP1B, RAP2C, RARS2, RBBP6, RBBP7, RBM17, RBM22, RBM3, RBMX, RCHY1, RCN2, REEP5, RFC4, RFK, RGS2, RHEB, RHNO1, RIOK3, RIPK2, RIT1, RNASEH1, RNF13, RNF138, RNF139, RNF141, RNF4, RP2, RPGR, RPIA, RPL7L1, RPP38, RPSA2, RSAD2, RTF1, RUFY2, RWDD4, SAP18, SBDS, SCAF8, SENP1, SENP2, SET, SETD6, SETD7, SF3A3, SF3B1, SF3B6, SFPQ, SGPP1, SH3GLB1, SKIC8, SKP1, SLAIN2, SLC15A4, SLC25A16, SLC25A3, SLC31A1, SLC35D2, SLC35G1, SLC7A11, SLK, SMAD1, SMAGP, SMARCD1, SMARCE1, SMIM15, SNAPC5, SNRK, SNRNP40, SNRPA1, SNRPB2, SNX11, SNX4, SNX9, SPCS3, SPG21, SPPL2A, SPRY2, SRP19, SRP72, SRSF2, SRSF8, SS18L2, SSRP1, STARD3NL, STK17B, STK26, STRAP, STXBP6, STYX, SUB1, SUMO1, SUPT16H, SUPT4H1, SUPV3L1, SYF2, SYNCRIP, SYPL1, TAF11, TAF1B, TAF4B, TANK, TAX1BP1, TBC1D15, TBK1, TCERG1, TDG, TDP1, TFAM, TFB2M, TFPI, TGS1, THEM4, THOC7, TIPARP, TIPRL, TLE4, TM4SF1, TM4SF18, TM9SF3, TMBIM6, TMED2, TMED5, TMEM106B, TMEM128, TMEM14B, TMEM242, TMEM50A, TMEM62, TMEM70, TMEM87A, TMEM9B, TOMM20, TOPBP1, TOR1A, TOR3A, TPM3, TRAM1, TRAPPC2B, TRAPPC3, TRIM24, TRIP4, TSEN15, TSG101, TSLIG1, TSN, TSPAN3, TTC1, TTF1, TUBA1C, TWF1, TXNDC12, TXNRD1, U2SURP, UBA2, UBAP1, UBE2B, UBE2D1, UBE2D2, UBE2D3, UBE2E3, UBE2G1, UBE2J1, UBE2L3, UBE2R2, UBLCP1, UCHL3, UCK2, UFM1, UPP1, UQCRFS1, USP14, USP15, USP6NL, USP7, UTP15, UTP3, VAPA, VBP1, VCP, VCPKMT, VEZF1, VHL, VMA12, VPS26A, VRK1, VTI1A, WDR43, WTAP, XPA, XRCC5, XRCC6, XRN2, XTBD1, YAF2, YEATS4, YES1, YME1L1, YOD1, YPEL5, YTHDF2, YWHAQ, YWHAZ, ZCCHC10, ZFAND5, ZFP91, ZNF138, ZNF195, ZNF207, ZNF26, ZNF267, ZNF277, ZNF326, ZNF595, ZNF622, ZNF639, ZNF669, ZNF680, ZNF799, ZNF800, ZNF823, ZNF92, ZPR1

Column: mmc10.xlsx-0_grey_Cluster_Genes-ensembl_gene_id
Caption: Table S9. Down_Neg WGCNA Clusters Functional Annotation, related to Figure 4A
Genes (131): ADAMTS5, ADRA2A, ALAS1, ANKRD40, ANO10, APOL2, APPL1, ARRDC4, ATXN7L3B, BBIP1, BMP8B, BRD2, C15orf40, C1orf21, C20orf96, C8orf58, C8orf76, CAP2, CAPZB, CCDC117, CCZ1, CD274, CENPN, CEP68, CEP89, CHD1L, CHKA, CHURC1, DDX31, DDX55, DHDDS, DHRS11, DIS3L, DNAJB1, DZIP1, EGR1, ENDOV, EPSTI1, ETV5, FAM3C, FGB, FHDC1, FOS, FOSB, GAPDH, GCC1, GEM, GLB1, GLRX, GNAL, GPHRB, GPX7, HAUS8, HERPUD1, HLA-A, HLA-C, HMGN3, IFIT1, IFT43, IQCB1, IRGQ, KCND1, KCNK3, KLF13, LAPTM4B, LONRF3, LPXN, LRRC27, LY75, LYPLAL1, MAP2K5, MBD4, MMD, MRI1, MT1X, MTFR1L, MUC13, NELFCD, NFATC2, NFRKB, NME5, NOL9, NPC2, PARP11, PARP2, PCDHA10, PDE9A, PDIA6, PHF21A, PNPLA4, POLA2, POMZP3, PPAT, PRKCQ, RBM12, RCN1, RECQL, RMDN1, RNF135, RNF43, RPA3, RRP8, SCO1, SERAC1, SGPL1, SLC44A5, SMC6, STAT1, SV2B, TARDBP, TBP, TCFL5, TEFM, TMBIM4, TOB2, TOE1, TRIB3, TRIM27, TRPC4AP, TSPAN13, TSPYL1, UQCC6, XDH, XPOT, YIPF5, ZFP69, ZNF124, ZNF644, ZNF846, ZNRF2, ZRSR2

Column: mmc10.xlsx-0_grey_Cluster_Genes-hgnc_symbol
Caption: Table S9. Down_Neg WGCNA Clusters Functional Annotation, related to Figure 4A
Genes (137): ADAMTS5, ADRA2A, ALAS1, ANKRD40, ANO10, APOL2, APPL1, ARRDC4, ATXN7L3B, BBIP1, BMP8B, BRD2, C15orf40, C1orf21, C20orf96, C8orf58, C8orf76, CAP2, CAPZB, CCDC117, CCZ1, CD274, CENPN, CEP68, CEP89, CHD1L, CHKA, CHURC1, DDX31, DDX55, DHDDS, DHRS11, DIS3L, DNAJB1, DZIP1, EGR1, ENDOV, EPSTI1, ETV5, FAM3C, FGB, FHDC1, FOS, FOSB, GAPDH, GCC1, GEM, GLB1, GLRX, GNAL, GPHRB, GPX7, HAUS8, HERPUD1, HLA-A, HLA-C, HMGN3, IFIT1, IFT43, IQCB1, IRGQ, KCND1, KCNK3, KLF13, LAPTM4B, LONRF3, LPXN, LRRC27, LY75, LYPLAL1, MAP2K5, MBD4, MMD, MRI1, MT-CO1, MT-CO2, MT-ND1, MT-ND3, MT-ND4L, MT-ND5, MT1X, MTFR1L, MUC13, NELFCD, NFATC2, NFRKB, NME5, NOL9, NPC2, PARP11, PARP2, PCDHA10, PDE9A, PDIA6, PHF21A, PNPLA4, POLA2, POMZP3, PPAT, PRKCQ, RBM12, RCN1, RECQL, RMDN1, RNF135, RNF43, RPA3, RRP8, SCO1, SERAC1, SGPL1, SLC44A5, SMC6, STAT1, SV2B, TARDBP, TBP, TCFL5, TEFM, TMBIM4, TOB2, TOE1, TRIB3, TRIM27, TRPC4AP, TSPAN13, TSPYL1, UQCC6, XDH, XPOT, YIPF5, ZFP69, ZNF124, ZNF644, ZNF846, ZNRF2, ZRSR2

Column: mmc9.xlsx-20_royalblue_Cluster_Genes-ensembl_gene_id; mmc9.xlsx-20_royalblue_Cluster_Genes-hgnc_symbol
Caption: Table S8. Up_Pos WGCNA Clusters Functional Annotation, related to Figure 4A
Genes (42): ARHGDIB, B4GALNT1, CALD1, CALU, COL12A1, COL1A1, COL1A2, COL5A1, COL5A3, COL6A3, CSRP2, CYP1B1, DLC1, F2RL2, FLT4, FN1, FOXF2, FSTL1, FZD4, HEYL, IGFBP5, ITGA1, ITGA11, KANK2, LGALS1, LOXL2, MMP2, OLFML2A, PKNOX2, PLEKHG2, PLEKHO2, PXDN, RNF152, SCARA3, SERPINE1, SERPINH1, SPON2, TMEM119, TNS1, TPM2, UNC5B, WNT5A

Column: mmc9.xlsx-38_plum1_Cluster_Genes-ensembl_gene_id; mmc9.xlsx-38_plum1_Cluster_Genes-hgnc_symbol
Caption: Table S8. Up_Pos WGCNA Clusters Functional Annotation, related to Figure 4A
Genes (12): AXL, CRISPLD2, IL24, INHBA, LTBP1, PDGFRA, RAI14, SLIT2, SPRY4, STC1, TCF7, THBS2

Column: mmc9.xlsx-27_royalblue_Cluster_Genes-ensembl_gene_id; mmc9.xlsx-27_royalblue_Cluster_Genes-hgnc_symbol
Caption: Table S8. Up_Pos WGCNA Clusters Functional Annotation, related to Figure 4A
Genes (24): APOLD1, CCDC80, ETS1, GBP4, GLI3, JARID2, KDR, KLF9, PAG1, PRDM1, PTPRB, PTPRE, RAB34, S1PR1, S1PR2, SASH1, SH2B3, SLC2A3, SPRY1, SRGN, SSH1, TBX3, TCF4, ZEB1

Column: mmc9.xlsx-17_plum1_Cluster_Genes-ensembl_gene_id; mmc9.xlsx-17_plum1_Cluster_Genes-hgnc_symbol
Caption: Table S8. Up_Pos WGCNA Clusters Functional Annotation, related to Figure 4A
Genes (53): ACTL6A, ATP6V0E1, BTBD10, CACYBP, CCT3, CCT4, CCT5, CCT7, CPSF3, CRLS1, CSE1L, CTPS1, CYCS, DAD1, DPH5, EIF3I, GART, GEMIN6, HMGN1, HSPA8, HSPE1, METTL18, METTL2A, METTL8, MIOS, MPDU1, MRPL24, MRPL51, MRS2, NCBP2, NIFK, NUDCD1, NUDT5, PARK7, PPIA, PRPF4, PTGES3, RNASEH2B, RPF2, SFXN4, SNRPD3, SNX5, SRPRB, SRSF1, SRSF7, THAP1, TIMM8A, TM2D2, TMEM216, TXNL1, UMPS, WDR70, YWHAE

Column: mmc9.xlsx-35_white_Cluster_Genes-ensembl_gene_id; mmc9.xlsx-35_white_Cluster_Genes-hgnc_symbol
Caption: Table S8. Up_Pos WGCNA Clusters Functional Annotation, related to Figure 4A
Genes (16): CD164, CDKAL1, DNAJC10, EXOC6, FERRY3, HACD2, KDELR2, PAPOLA, RDX, SLC10A7, SMAD2, SNX24, SSR3, STT3B, TMEM168, ZNF678

Column: mmc9.xlsx-23_grey60_Cluster_Genes-ensembl_gene_id; mmc9.xlsx-23_grey60_Cluster_Genes-hgnc_symbol
Caption: Table S8. Up_Pos WGCNA Clusters Functional Annotation, related to Figure 4A
Genes (38): ACSL4, AFAP1, AHNAK, AKAP13, AMOTL1, ANKRD50, BDKRB2, CAV1, CEMIP, DCBLD2, EFNB2, FARP1, GJA1, GPR161, HEG1, HIP1, HYCC1, ITPRIPL2, LAMC1, LPP, LUZP1, MAP4, MYO10, NOTCH2, NRP1, PDE10A, PDE3A, PEAK1, PLA2G4A, PRICKLE1, PTPN14, PTPRG, PTPRM, RNF24, SACS, SEMA7A, TMTC1, VCL

Column: mmc9.xlsx-31_sienna3_Cluster_Genes-ensembl_gene_id; mmc9.xlsx-31_sienna3_Cluster_Genes-hgnc_symbol
Caption: Table S8. Up_Pos WGCNA Clusters Functional Annotation, related to Figure 4A
Genes (17): ADD1, BLOC1S3, C9orf78, CRY2, HNRNPUL1, KCTD10, LRIG1, MIEF1, PER2, PEX5, POFUT1, QRICH1, RGMB, SF3A1, TAF5L, TGFBRAP1, WDR37

Column: mmc9.xlsx-4_darkturquoise_Cluster_Genes-ensembl_gene_id
Caption: Table S8. Up_Pos WGCNA Clusters Functional Annotation, related to Figure 4A
Genes (271): ABCB7, ACER3, ACOX1, ADAM17, ADAM9, ADIPOR2, AHR, ALDH1A3, ALDH1B1, ALDH1L2, ALDH6A1, ANXA4, APAF1, AR, ARHGAP18, ARHGAP26, ARPIN, ASAP2, ATP10B, ATP11A, ATP11B, ATP1A1, ATXN3, BACE2, BAMBI, BCAT1, BICC1, BKGD, BPNT1, BROX, BTD, C1orf115, C3, C4orf36, C6orf62, CA2, CALR, CAMK1D, CAPZA1, CARD8, CASK, CASP8, CBR4, CCDC125, CCDC127, CCDC82, CCNDBP1, CCNG2, CD2AP, CDK19, CDS1, CEACAM6, CENPN, CEP43, CEP70, CERS2, CGNL1, CHP1, CNN3, COPS7B, COX10, CPAP, CPPED1, CRK, CRP, CTNND1, CTPS2, CXCL6, CYP20A1, DAPK1, DCAF11, DCTN5, DDAH1, DDX17, DDX3X, DECR1, DHCR24, DHTKD1, DPY19L4, DTWD2, DUSP16, DUSP18, DYNC1LI2, EEF2K, EGLN3, EIF2S3, ENTPD5, ENTPD7, EPDR1, ERGIC2, ERGIC3, ERLIN2, FAM114A1, FBXO34, FBXO5, FDFT1, FLRT2, FRK, FUT2, FZD5, FZD6, GATM, GCA, GGH, GLUL, GNPTAB, GPBP1L1, GPR155, GPRC5A, GRB10, GSR, GSTCD, HADHB, HDAC1, HEATR5A, HELLS, HERC4, HHEX, HIBADH, HIF1A, HMGCS1, HNF4A, ID2, INSIG2, ITGB1, ITGB8, KCNK6, KDM6A, KNTC1, LACTB, LDHA, LIMA1, LPCAT2, LTA4H, LUC7L, MACIR, MAGI3, MAP3K5, MARCKS, MAT2B, MB21D2, MCCC1, MCU, MED18, MED7, METTL6, MGAT5, MITF, MLEC, MLLT3, MMACHC, MRPS14, MSMO1, MTARC2, NCAPG2, NDRG1, NDRG2, NEDD4, NFE2L2, NFIA, NFIB, NIPAL2, NONO, NREP, NUMB, OPN3, OXSR1, P3H2, P4HA1, PAQR5, PDP1, PEX13, PGPEP1, PIGR, PKHD1, PLSCR1, PPARGC1A, PPIC, PROM1, PRPF3, PRSS12, PTCD3, PTER, PYGL, RAB10, RAB13, RAB5B, RACGAP1, RALBP1, RAPGEF5, RCAN1, RMND1, RNF213, RTCA, SACK1B, SATB2, SDHD, SEC14L6, SECISBP2, SEL1L3, SFXN3, SIAE, SKIL, SLC15A1, SLC16A10, SLC35B3, SLC35E1, SLC35F5, SLC38A2, SLC38A9, SLC41A2, SLC43A3, SLC44A1, SLC67A2, SLMAP, SMIM14, SMIM8, SMYD2, SNUPN, SNX10, SOX4, SP1, SPATA13, SPATA6, SRSF10, STAT2, STK38, STK38L, STRN, STX7, SUDS3, SUPT7L, TACC1, TANC1, TCEA3, TCF7L2, THSD4, TMEM181, TMEM254, TMEM63A, TMLHE, TMOD3, TNPO3, TOB1, TOR1AIP2, TRDMT1, TRIM25, TRIM38, TSPAN31, TTF2, TTI1, UBE2T, UGGT1, UHRF2, USO1, USP28, VAV3, VGLL3, VMP1, VPS35, WARS2, YAP1, ZBTB18, ZDHHC23, ZFX, ZNF202, ZNF281, ZNF692, ZNF718, ZSWIM6, ZWINT

Column: mmc9.xlsx-4_darkturquoise_Cluster_Genes-hgnc_symbol
Caption: Table S8. Up_Pos WGCNA Clusters Functional Annotation, related to Figure 4A
Genes (272): ABCB7, ACER3, ACOX1, ADAM17, ADAM9, ADIPOR2, AHR, ALDH1A3, ALDH1B1, ALDH1L2, ALDH6A1, ANXA4, APAF1, AR, ARHGAP18, ARHGAP26, ARPIN, ASAP2, ATP10B, ATP11A, ATP11B, ATP1A1, ATXN3, BACE2, BAMBI, BCAT1, BICC1, BKGD, BPNT1, BROX, BTD, C1orf115, C3, C4orf36, C6orf62, CA2, CALR, CAMK1D, CAPZA1, CARD8, CASK, CASP8, CBR4, CCDC125, CCDC127, CCDC82, CCNDBP1, CCNG2, CD2AP, CDK19, CDS1, CEACAM6, CENPN, CEP43, CEP70, CERS2, CGNL1, CHP1, CNN3, COPS7B, COX10, CPAP, CPPED1, CRK, CRP, CTNND1, CTPS2, CXCL6, CYP20A1, DAPK1, DCAF11, DCTN5, DDAH1, DDX17, DDX3X, DECR1, DHCR24, DHTKD1, DPY19L4, DTWD2, DUSP16, DUSP18, DYNC1LI2, EEF2K, EGLN3, EIF2S3, ENTPD5, ENTPD7, EPDR1, ERGIC2, ERGIC3, ERLIN2, FAM114A1, FBXO34, FBXO5, FDFT1, FLRT2, FRK, FUT2, FZD5, FZD6, GATM, GCA, GGH, GLUL, GNPTAB, GPBP1L1, GPR155, GPRC5A, GRB10, GSR, GSTCD, HADHB, HDAC1, HEATR5A, HELLS, HERC4, HHEX, HIBADH, HIF1A, HMGCS1, HNF4A, ID2, INSIG2, ITGB1, ITGB8, KCNK6, KDM6A, KNTC1, LACTB, LDHA, LIMA1, LPCAT2, LTA4H, LUC7L, MACIR, MAGI3, MAP3K5, MARCKS, MAT2B, MB21D2, MCCC1, MCU, MED18, MED7, METTL6, MGAT5, MITF, MLEC, MLLT3, MMACHC, MRPS14, MSMO1, MTARC2, NCAPG2, NDRG1, NDRG2, NEDD4, NFE2L2, NFIA, NFIB, NIPAL2, NONO, NREP, NUMB, OPN3, OXSR1, P3H2, P4HA1, PAQR5, PDP1, PEX13, PGPEP1, PIGR, PKHD1, PLSCR1, PPARGC1A, PPIC, PROM1, PRPF3, PRSS12, PTCD3, PTER, PYGL, RAB10, RAB13, RAB5B, RACGAP1, RALBP1, RAPGEF5, RCAN1, RMND1, RNF213, RTCA, SACK1B, SATB2, SDHD, SEC14L6, SECISBP2, SEL1L3, SFXN3, SIAE, SKIL, SLC15A1, SLC16A10, SLC35B3, SLC35E1, SLC35F5, SLC38A2, SLC38A9, SLC41A2, SLC43A3, SLC44A1, SLC67A2, SLMAP, SMIM14, SMIM8, SMYD2, SNUPN, SNX10, SOX4, SP1, SPATA13, SPATA6, SRSF10, STAT2, STK38, STK38L, STRN, STX7, SUDS3, SUPT7L, TACC1, TANC1, TCEA3, TCF7L2, THSD4, TMEM181, TMEM254, TMEM63A, TMLHE, TMOD3, TNPO3, TOB1, TOR1AIP2, TRDMT1, TRIM25, TRIM38, TSPAN31, TTF2, TTI1, UBE2T, UGGT1, UHRF2, USO1, USP28, VAV3, VGLL3, VMP1, VPS35, WARS2, YAP1, ZBTB18, ZDHHC23, ZFX, ZNF117, ZNF202, ZNF281, ZNF692, ZNF718, ZSWIM6, ZWINT

Column: mmc9.xlsx-16_darkolivegreen_Cluster_Genes-ensembl_gene_id; mmc9.xlsx-16_darkolivegreen_Cluster_Genes-hgnc_symbol
Caption: Table S8. Up_Pos WGCNA Clusters Functional Annotation, related to Figure 4A
Genes (58): AAK1, AGAP1, AGO1, ANKRD11, ANKRD52, ARHGEF7, ARID1A, ARID1B, BICD2, BRD2, CDC42BPB, CHD4, COPG1, CUX1, DLG5, DSP, DST, DYNC1H1, EIF4G3, EP400, ERC1, FAM222B, FAT1, FNBP1, FYCO1, GANAB, HERC2, HTT, HUWE1, IGF1R, IGF2R, KIAA1549, KIF1B, KMT2D, LARP1, MACF1, NAV2, NUP214, PDPK1, PIK3C2B, PLBD2, POLR1A, RGP1, SRCAP, SRRM2, SUSD6, SYNE1, TEAD1, TIMP2, TNIK, TNRC6C, TRIO, TRRAP, UBAP2L, UBR4, VPS13D, ZFHX3, ZNF618

Column: mmc9.xlsx-21_yellow_Cluster_Genes-ensembl_gene_id; mmc9.xlsx-21_yellow_Cluster_Genes-hgnc_symbol
Caption: Table S8. Up_Pos WGCNA Clusters Functional Annotation, related to Figure 4A
Genes (40): ADARB1, APEH, BEND3, BTN3A2, CDK4, CHMP7, CIAO1, CLPB, DNMT1, EMC1, FAHD1, FAM120A, GGCX, GLYR1, GYS1, MAP7, NOM1, NUAK2, NUP188, PDHA1, PIGO, PKNOX1, POLR3D, POMGNT1, RUFY1, SAMHD1, SFXN2, SLC35F6, SRSF4, TAF4, TFDP1, TIMELESS, TOMM40L, TRAF1, TTPAL, UBAP2, URB2, USP10, WDR77, XPO5

Column: mmc9.xlsx-10_lightcyan_Cluster_Genes-ensembl_gene_id
Caption: Table S8. Up_Pos WGCNA Clusters Functional Annotation, related to Figure 4A
Genes (115): AARS2, ACOT8, ADCY9, ADGRG1, AGPAT3, ALG12, ANKS1A, ANO8, APBB3, ATG4B, BCKDK, CBX8, CCM2, CDC25B, CDK16, CDK2AP2, CLIP2, COBL, COLGALT1, CTNS, CUL7, DENND4B, DHX16, DHX34, DNAJA3, DPF2, DUSP3, EBF4, ENTREP3, EPN2, FASTK, FBXO46, FLCN, FOXRED1, GOLGA3, HAUS5, IRF3, IRF5, ITPR3, JAG2, KAZN, KIAA0513, LAMA5, LHPP, LPCAT1, LSS, MEN1, MINK1, MLLT6, MOB3A, MON1B, MRPS25, MUS81, MYO18A, NACC2, NCDN, NCKIPSD, NDOR1, NECAB3, NEURL4, NHERF1, NMT1, NUP210, ORMDL3, PACS2, PAQR7, PFAS, PFKL, PHF19, PIGG, PLEC, PLXNA1, PLXNA3, PLXNB1, PNKD, POFUT2, POLG, PPIL2, PRRC2A, PSD4, PTDSS2, PTGES2, RPH3AL, RTKN, RUSF1, SCAMP4, SEC16A, SEMA4B, SIPA1L3, SLC12A7, SLC27A1, SLC27A4, SLC35E2B, SLC45A4, SLC4A2, SNRNP35, SPHK2, SPRYD4, SUN1, SZT2, TBC1D13, TBCD, TCF20, TECPR1, TLN1, TMEM54, TNRC18, TOM1L2, UBTF, UNKL, VEGFA, ZC3H4, ZFYVE21, ZMIZ2, ZNF786

Column: mmc9.xlsx-10_lightcyan_Cluster_Genes-hgnc_symbol
Caption: Table S8. Up_Pos WGCNA Clusters Functional Annotation, related to Figure 4A
Genes (116): AARS2, ACOT8, ADCY9, ADGRG1, AGPAT3, ALG12, ANKS1A, ANO8, APBB3, ATG4B, BCKDK, CBX8, CCM2, CDC25B, CDK16, CDK2AP2, CLIP2, COBL, COLGALT1, CTNS, CUL7, DENND4B, DHX16, DHX34, DNAJA3, DPF2, DUSP3, EBF4, ENTREP3, EPN2, FASTK, FBXO46, FLCN, FOXRED1, GOLGA3, HAUS5, IRF3, IRF5, ITPR3, JAG2, KAZN, KIAA0513, LAMA5, LHPP, LPCAT1, LSS, MEN1, MINK1, MLLT6, MOB3A, MON1B, MRPS25, MUS81, MYO18A, NACC2, NCDN, NCKIPSD, NDOR1, NECAB3, NEURL4, NHERF1, NMT1, NUP210, ORMDL3, PACS2, PAQR7, PFAS, PFKL, PHF19, PIGG, PLEC, PLXNA1, PLXNA3, PLXNB1, PNKD, POFUT2, POLG, PPIL2, PRRC2A, PRRC2B, PSD4, PTDSS2, PTGES2, RPH3AL, RTKN, RUSF1, SCAMP4, SEC16A, SEMA4B, SIPA1L3, SLC12A7, SLC27A1, SLC27A4, SLC35E2B, SLC45A4, SLC4A2, SNRNP35, SPHK2, SPRYD4, SUN1, SZT2, TBC1D13, TBCD, TCF20, TECPR1, TLN1, TMEM54, TNRC18, TOM1L2, UBTF, UNKL, VEGFA, ZC3H4, ZFYVE21, ZMIZ2, ZNF786

Column: mmc9.xlsx-37_darkred_Cluster_Genes-ensembl_gene_id; mmc9.xlsx-37_darkred_Cluster_Genes-hgnc_symbol
Caption: Table S8. Up_Pos WGCNA Clusters Functional Annotation, related to Figure 4A
Genes (13): CEP95, DCAF8, HNRNPH1, NXF1, PNISR, PRP4K, RBM25, RSRC2, SCML1, SREK1, SRSF11, ZNF354B, ZNF655

Column: mmc9.xlsx-30_purple_Cluster_Genes-ensembl_gene_id; mmc9.xlsx-30_purple_Cluster_Genes-hgnc_symbol
Caption: Table S8. Up_Pos WGCNA Clusters Functional Annotation, related to Figure 4A
Genes (19): ANKMY1, ASXL1, CCDC57, CLCN6, DDB2, EXOC7, FCHSD1, GIGYF1, GTPBP2, LENG8, LMBR1L, MRI1, NUP85, OSBPL2, PABPN1, PLCG1, SETD4, UBXN11, ZNF783
